Paper: PMC12830939
Source: Rummagene, which extracts columns of genes from supplementary tables. Genes are given as human symbols even where the study used another organism, and not in the table's order.

Column: 41467_2025_67656_MOESM3_ESM.xlsx-SD3-Protein
Genes (50): DPP6, MIA, CD101, MMP12, BPIFB1, ICAM5, PDGFRA, IL12B, PRL, LAMP3, MSMB, SLITRK1, TSPAN1, EBI3, ADGRE2, CD1C, TINAGL1, PZP, PDCD1, KLK13, CELSR2, SELPLG, KIT, CEACAM5, PIGR, ISLR2, ACRV1, EDIL3, CA4, CSPG4, NCAM1, SCGB3A2, OPTC, TNR, SCGB1A1, SCGB3A1, HEPH, CST5, MERTK, ALPP, TFF2, IL7R, TNFSF12, CXCL17, CLEC10A, ACVRL1, IGFBP4, ALDH3A1, CD207, PCDH17

Column: 41467_2025_67656_MOESM3_ESM.xlsx-SD8-ensg
Genes (124): ROR1, RNF220, NGDN, ALPP, ANKRD13D, MEOX1, HDGFL2, SCTR, RAB14, UBLCP1, BRCA1, COLEC12, MEGF9, DYNC2H1, KIF16B, IGF1R, GIPC3, YES1, FDX2, ACVRL1, TM9SF2, IL12B, ASF1A, OR6J1, ICAM5, VAT1, ALG6, PLPPR1, SLC35F1, PTPRS, ICAM4, SLCO1B3-SLCO1B7, EIF2B3, GMDS, CACNA1E, ITGB2, ZNF22, TRIM4, TJP3, C10orf90, SLX9, RNF150, SAMD4A, CDK5RAP2, TTC23, DLGAP5, PKP2, ZIC2, TMEM52, RAD51B, ICAM1, ENOSF1, MAN1A1, SPEF2, GRK2, PTTG1IP, ZNF503, CST5, TRPS1, NCAM1, TTLL11, C5, CST2, TRAF1, RUNDC1, CALML6, PCCA, SMAD4, PCSK2, CEP85L, TAFA2, GSN, DGKH, HMG20B, MFSD12, ECEL1, ATRNL1, MACROD2, ZGLP1, ARPC1A, ZFHX2, MCM9, PCSK5, TBL1XR1, SNRPB2, FGD4, AHNAK, WDHD1, ZSWIM5, OR2AE1, SLCO1B3, FAM184A, SGPP2, MMP13, ALPG, IFI35, TMEFF1, CYP3A43, UGT3A1, ELF1, RPL27, DYNLT4, ALPI, LRMDA, BICD1, SCGB1A1, CAPSL, NT5E, RASSF4, DIS3L2, NAA16, TTC34, KCNH7, ZIC5, PLK3, IL7R, BTBD19, CFAP74, NALF1, TMTC3, ANKRD33, NBR1, YJU2, FAP

Column: 41467_2025_67656_MOESM3_ESM.xlsx-SD8-symbol
Genes (124): RAD51B, ENOSF1, ROR1, TAFA2, TJP3, ATRNL1, ICAM5, IL12B, RUNDC1, WDHD1, TMTC3, NT5E, TTC34, GSN, MSANTD3-TMEFF1, ZNF22, AHNAK, ARPC1A, SPEF2, PLPPR1, SAMD4A, FDX2, SLC35F1, MFSD12, IL7R, ZFHX2, MACROD2, TMEFF1, ZIC2, ACVRL1, BTBD19, KIF16B, SNRPB2, FGD4, RNF150, NALF1, EIF2B3, ASF1A, CST5, DYNC2H1, GIPC3, RAB14, DIS3L2, SGPP2, HMG20B, CDK5RAP2, KCNH7, RNF220, MAN1A1, PLK3, TTLL11, TM9SF2, GMDS, FAP, ELF1, ALG6, ANKRD33, ALPG, ALPI, MMP13, ZIC5, TRIM4, PTPRS, ICAM1, NGDN, PCSK2, ECEL1, LRMDA, C5, CYP3A43, PKP2, ITGB2, CFAP74, FAM184A, RPL27, SCTR, DGKH, ANKRD13D, ZSWIM5, GRK2, CEP85L, TMEM52, SMAD4, YJU2, PCCA, CAPSL, IGF1R, OR6J1, VAT1, COLEC12, YES1, BRCA1, DLGAP5, PCSK5, ICAM4, TBL1XR1, HDGFL2, SLX9, MCM9, NAA16, SLCO1B3, OR2AE1, TTC23, MEOX1, SCGB1A1, ZGLP1, BICD1, IFI35, TRPS1, CACNA1E, ZNF503, RASSF4, C10orf90, CST2, DYNLT4, MEGF9, UGT3A1, NCAM1, CALML6, TRAF1, NBR1, PTTG1IP, UBLCP1, ALPP

Column: 41467_2025_67656_MOESM3_ESM.xlsx-SD8-HUGO
Genes (122): CDK5RAP2, MMP13, ICAM4, NAA16, UBLCP1, NALF1, TTC23, CEP85L, NCAM1, IL7R, CACNA1E, TTC34, TTLL11, PKP2, C10orf90, MAN1A1, CST5, PTPRS, IGF1R, ICAM1, MEOX1, TAFA2, PCSK5, ZNF22, ANKRD33, IL12B, ZNF503, TMEFF1, TMEM52, WDHD1, FAP, BICD1, SLC35F1, DYNC2H1, MFSD12, GMDS, ATRNL1, ALPP, SPEF2, SNRPB2, C5, BRCA1, NGDN, RASSF4, LRMDA, MEGF9, TBL1XR1, CST2, RNF220, RPL27, CALML6, IFI35, MSANTD3-TMEFF1, ACVRL1, TJP3, PTTG1IP, MACROD2, ECEL1, NT5E, GRK2, BTBD19, MCM9, ROR1, PLK3, ALPG, CYP3A43, UGT3A1, SLX9, OR6J1, CFAP74, FGD4, RAD51B, ARPC1A, SAMD4A, SCTR, DIS3L2, YES1, AHNAK, RNF150, OR2AE1, KIF16B, TRIM4, KCNH7, ICAM5, ELF1, ASF1A, SGPP2, TMTC3, TRAF1, PCCA, GIPC3, TRPS1, RUNDC1, ZGLP1, ZIC5, PCSK2, ALG6, HMG20B, EIF2B3, DGKH, CAPSL, FDX2, ZIC2, RAB14, ZSWIM5, FAM184A, ANKRD13D, DYNLT4, SLCO1B3, COLEC12, SCGB1A1, SMAD4, ZFHX2, YJU2, GSN, ITGB2, TM9SF2, VAT1, DLGAP5, ENOSF1, NBR1, ALPI

Column: 41467_2025_67656_MOESM3_ESM.xlsx-SD9-REPORTED_GENE_S
Genes (351): MUC2, GSN, UNC5D, UBAC2, BMP6, PLPPR1, GCNT4, OR4C45, MYLK4, DNAJC5B, CFAP46, SAMD4A, ARPC1A, SRL, ORC5, HGSNAT, UGT3A1, PTTG1IP, GBA1, MFAP4, PLIN3, GUCY1B1, SPEF2, TRIM55, CERT1, ABO, FKBP1C, H2AC8, GPRC5C, RNF150, PTPMT1, TAGLN2, MFAP3L, CFAP92, PLN, TFAP2C, CFAP44, POC5, HOXC4, BRCA1, TRAF1, EHBP1, HDAC5, SPATA6, OR4C5, AHNAK, ELAC1, NKX2-5, SLC52A1, DCST2, NUDT7, FGD4, MAP3K1, DEPDC5, ATRNL1, IGF1R, UNC5CL, ACAD9, RAD51B, UNC5A, MEGF9, TTC23L, SLC5A6, WFDC5, PCCA, GPR183, TRIM40, CFAP61, FLRT3, TBL1XR1, ABLIM1, SLC5A1, ROR1, TRPS1, ALPI, CFAP53, TRIM42, CFAP43, CFAP77, MEX3C, TFAP4, ASRGL1, MYBL2, TFAP2D, ENPP5, TRIM49D1, CDC5L, PDGFD, FOXC1, SETD9, UNC5C, KIF16B, GSTO1, MEGF6, CEL, GDE1, ARRDC5, RAB14, DCUN1D5, HOXC5, ALPP, AHNAK2, SLC35F1, GABRP, GALNT10, SCTR, CLEC19A, PCSK5, CAPSL, MUC5AC, UBLCP1, MFAP2, PHF19, VAT1L, MFAP3, CFAP45, CHCHD7, CD300A, HERC5, AFAP1L1, CFAP221, KSR2, GPR139, WDHD1, ZFYVE28, ACVRL1, CXXC5, UNC50, AKAP11, CCDC57, TRIM38, NAT14, SOST, MMEL1, HEBP1, TFAP2B, CFAP20DC, TTC23, TMTC3, TREM2, MC5R, VAT1, FOXP2, SLC5A5, IL7R, TMC5, ZSWIM6, CR1L, TRIM49B, STK4, UNC5B, HLA-C, PKP2, GGACT, NEDD1, SLC5A11, PAX3, MCM9, HMG20B, MSANTD3, ICAM4, IFIH1, CYP2C9, PDE7A, CD300C, C5AR1, TRIM4, BMP3, GPC5, MACROH2A1, CDH10, TXNDC5, SMC5, TTC12, ALG6, LRRC58, SDR16C5, SLC51A, ZSWIM5, RNF220, TJP3, GTF3C5, NLRC5, CLYBL, TRIM48, CETP, ANKRD33B, GPRC5A, ABCC5, SIGLEC5, SSC5D, YES1, THOC1, FASN, KIF6, ZNF503, H2BC5, C10orf90, TRIM44, C5orf52, FAM184A, BLOC1S5, C5orf34, SC5D, PRSS56, EBNA1BP2, CYP3A4, ANO3, UTP20, GPRC5B, ST6GALNAC5, SERINC5, ITGB2, CFAP70, TTC34, CLIC5, H1-4, CCDC59, TRIM47, CLEC3A, GMDS, GPC6, ORC4, SMAD4, TICAM1, CYP3A43, CCDC51, KIFAP3, COX18, CFAP54, C5orf47, CPEB4, GCA, CDC16, SIGLEC14, THOC5, CST4, RXRG, TRPC5, BIRC5, CFAP74, CACNA1E, SNRPB2, MUC5B, TRIM31, PRKCZ, NT5E, MRPL4, MPP3, C5orf63, YARS2, ABLIM3, CFAP57, GRB14, SLC5A2, CDK17, TM9SF2, RELN, CFAP251, SLCO1B3, EXOC5, SLC5A10, MFSD12, AFAP1L2, ANKRD55, RFK, KCNH7, LRRC55, TFAP2A, TIPARP, YAP1, DYNC2H1, EBF1, ELF1, PITX1, RFC5, SGPP2, DIS3L2, CELF1, TFAP2E, MACROD2, CFAP410, ICAM1, TGFB1I1, MTFMT, DAB2IP, THBS4, CFAP65, GCKR, CST5, OR4C46, ZNF180, SLC5A8, DNAJC5, NPPC, ACTN1, CLEC5A, C5orf24, ZNF224, SMLR1, COLEC12, TRIM46, SCGB1A1, MUC1, GLIS2, FAP, PTPRS, SLC52A3, TYMS, KRTCAP2, SLC5A12, CEP85L, CFAP300, SFRP2, NALF1, C5, ENOSF1, TTLL11, AADAT, ALPG, ZFP36L1, MAN1A1, PLAG1, TMEFF1, AFAP1, NCAM1, DROSHA, MGST3, ZDHHC5, ANKRD33, KLF9, CDK5RAP2, TRIM65, GFAP, SLCO1B1, CXCR4, PCSK2, PKDCC, TRIM41, EVA1C, IL12B, ICAM5, CFAP161, CFAP206, TTC5, CFAP99, BICD1, MC2R, EIF2B3, CFAP299, DGKH

Column: 41467_2025_67656_MOESM3_ESM.xlsx-SD9-UPSTREAM_GENE_ID
Genes (222): IL12B, ELAC1, CFAP95, UGT3A1, CFAP65, TRAF1, CFAP97D1, CEP126, GPRC5A, ZNF229, SLC5A8, SGPP2, RXRG, CST2, FASN, H2BC7, CACNA1E, TFAP2C, TRIM49, CFAP97D2, SLC5A12, RAPSN, C10orf90, LDB2, PTPRS, GMDS, GUCY1B1, GPRC5B, DIS3L2, UNC5D, ZNF843, MTFMT, CFAP43, GPC5, MFAP3L, AKR1C3, YES1, TCF23, SAMD4A, TFAP2D, SMAD4, KIF16B, CXCR4, ZNF224, DEFB112, DYNC2H1, SIGLEC5, RASA3, ABLIM3, GPRC5C, DGKH, TMEM267, SPEF2, FAP, CLP1, LRRC55, SUMO3, MACROD2, MFAP4, GCG, CDK5RAP2, INAFM1, CFAP300, TTC34, IGF1R, ELF1, ICAM5, RASAL1, SLC5A1, ABHD4, ENOSF1, H4C5, OTX1, SSC5D, MARCHF3, CETP, GPR156, MUC5AC, SMC5, CFAP61, MYH7, CST4, GSN, AFAP1, MMP13, AHNAK, BICD1, ABCC5, TRIM7, LRFN2, SORCS2, TTLL11, HGSNAT, TM9SF2, SDR16C5, LGSN, MEOX1, TICAM1, SLC35F1, ARPC1A, CFAP45, TRIM48, RAD51B, C5orf22, PTTG1IP, OR4C5, DNAJC5, CLIC5, NUS1, SCRT2, DAB2IP, VAT1L, CFAP54, FOXC1, H2BC5, TNRC6A, RESF1, SERINC5, CXXC5, CAPSL, PLIN3, NKX6-2, CFAP20DC, ZNF285, ITPRIP, FNDC5, KLF15, H2AC8, C5orf24, FAM178B, NPPC, GCH1, CLSTN2, TRIM42, NAT14, TBL1XR1, NLRC5, TMEM52, LGALS3, TFAP2B, CDC5L, LRRC58, ZSWIM6, CHCHD7, TMEM91, ALPP, KSR2, SLCO1C1, SCGB1A1, TRIM49B, YARS2, KIFAP3, ICAM1, PRPSAP2, PTPN4, MC5R, UBLCP1, MFAP5, ARRDC5, CST5, ZNF284, TFAP4, CCDC50, SLC5A11, PHF19, C5orf63, PGM1, SLC52A1, ROR1, GNB1, CFAP299, MCM9, KCNH7, CCDC54, ACVRL1, FEM1A, NCAM1, DLGAP5, AFAP1L2, CYP2C9, ANKRD33B, GTF3C5, FAM169A, ICAM4, C5orf52, ZDHHC5, NUDT7, FAM3D, DCUN1D5, KLF12, CEP85L, GFAP, STEAP2, TRPS1, RNMT, PKP2, MAN1A1, IL7R, SLX9, WFDC5, CFAP20, ANO4, DHX8, VSIG8, CLYBL, POC5, TRIM46, ASRGL1, RELN, CPEB4, ARMC5, HDAC5, TRIM44, SC5D, MRPL4, H1-4, ECEL1, SLC52A3, ORC5, FGD4, MFAP2, TMTC3

Column: 41467_2025_67656_MOESM3_ESM.xlsx-SD9-DOWNSTREAM_GENE_ID
Genes (222): COLEC12, MUC1, GMDS, H3C6, BMP3, ACTRT2, THG1L, NCAM1, EBF1, LRMDA, ANKRD33B, HPCA, UBLCP1, AKAP11, IFIH1, PGPEP1L, LRRC58, CLEC3A, PLPPR1, UTP20, NLRC5, YAP1, GPC5, RNF112, UNC5D, AHNAK, CCDC54, TRIM42, ACVR1B, CCDC57, C5orf47, KIF18B, KCNH7, LHFPL3, MED19, SMAD4, STOM, IL12B, KLF9, OR4C5, ENPP4, CD300A, TRIM48, DGKH, IL34, APLNR, MEOX1, RFPL3, SLC35F1, SLC5A9, CALML6, ITGB2, IHH, PCSK2, ANKRD33, CFAP73, MC2R, GPR139, LGSN, CFAP45, ARMC5, SPEF2, DNM1L, IL7R, ALG6, MEGF9, AADAT, EXOSC5, H4C5, GRB14, TRPS1, ELF1, PAIP1, ALPI, GCH1, CFAP74, MCM9, CAPSL, SLC5A6, ATP13A2, SLC5A11, OR4C46, ALPG, TMC5, ICAM4, FAM184A, TRIM49C, ARPC1B, SLC5A10, TFAP4, SERINC5, KIF16B, ZGLP1, UCKL1, UNC5B, C5orf15, GTF3C5, RIMKLB, CDC16, ZDHHC5, FAM110A, PTTG1IP, UNC5CL, CSNK2A2, ICAM5, ZNF225, FSTL1, DNAJC5B, CLIC5, SLC5A8, MUC5AC, C5orf63, ARRDC5, CELF1, ACVR2A, SCGB1A1, CFAP46, CBY3, CFAP54, TFAP2D, CPNE2, MC5R, TFAP2B, CEP85L, H2BC8, ST6GALNAC5, ZNF503, CFAP300, MYBL2, PCSK5, CYP3A43, CFAP97D2, TXNDC15, SC5D, GLIS2, TICAM1, PKP2, OR6J1, BICD1, SUPT3H, RFC5, DYNC2H1, FARSB, MGST3, SLCO1B3, SLC52A3, AFAP1L1, DAP, EEF1G, CFAP69, CCDC59, SBK2, UBE2U, SSC5D, DIS3L2, RGS7BP, CFAP20, ROR1, TAGLN2, UGT3A1, SMLR1, CFAP20DC, IGF1R, C5, DLGAP5, WDHD1, ZNF224, CST5, PRSS56, UGT3A2, INSM1, TTLL11, ATRNL1, PLIN3, NGDN, VAT1L, UNC5C, ZIC5, TRIM41, ZNF229, AKR1C8, MUC5B, CST2, DOCK1, MPP3, ASIC5, PYDC2, ZNRF4, LRRC55, ICAM1, C5orf58, MAP3K1, FAP, C5AR1, GCNT4, SLCO1B1, TFAP2C, TRIM64C, EXOC5, TRAF1, ARHGAP17, TFAP2A, YES1, CDK5RAP2, TGFB1I1, SNRPB2, CST1, WFDC12, C5orf34, MMP13, H2BC6, TTC12, ALPP, SDR16C5, GPRC5C, UHRF1, SLC51B, TM9SF2, ORC5, DCUN1D5, H2BC5, CEL

Column: 41467_2025_67656_MOESM3_ESM.xlsx-SD9-SNP_GENE_IDS
Genes (221): TBL1XR1, MFAP3L, ABCC5, SPEF2, ARPC1A, TRIM47, UBLCP1, GTF3C5, GPRC5C, BIRC5, DNAJC5, SGPP2, SLC5A1, HERC5, CFAP53, CFAP69, CFAP61, MFAP3, IL7R, ZNF226, ANAPC5, TRIM49B, TRIM4, CLIC5, ZIC2, THOC5, TICAM1, PTPRS, CFAP54, C5, TRIM41, PCSK2, DGKH, ICAM5, KIF16B, CFAP45, IL12B, ACVRL1, TTC34, SCTR, ECEL1, CAPSL, CFAP299, CDK5RAP2, SERINC5, RASSF4, SMAD4, KIFAP3, SLC35F1, AFAP1, AFAP1L1, C5orf22, VAT1L, CFAP20DC, CFAP99, C5AR1, MUC5B, GMDS, UNC50, CFAP97D2, GSN, C5orf63, CCDC51, WDHD1, CFAP410, CACNA1E, DLGAP5, TJP3, MCM9, ITGB2, CFAP65, UNC5C, ICAM1, SSC5D, FAM184A, NCAM1, TTC23L, AHNAK, SMC5, TRIM42, SDR16C5, CFAP251, CELF1, EXOC5, VAT1, SAMD4A, TTC5, FAP, GPRC5A, CDC5L, TFAP2B, CST2, ARRDC5, BRCA1, OR13C5, NGDN, RAD51B, C10orf90, CFAP77, NT5E, SLCO1B3-SLCO1B7, TRPS1, TMEM52B, C5orf34, DEPDC5, TFAP4, KCNH7, ZSWIM5, SLC52A2, BICD1, TFAP2E, PCSK5, PTTG1IP, EIF2B3, LGSN, ATRNL1, TFAP2A, RNF220, CFAP58, HMG20B, NAA16, AFAP1L2, TTC23, CFAP97D1, SLC5A5, CFAP74, CCDC59, TRIM46, ROR1, UNC5B, COLEC12, ZNF224, TM9SF2, CFAP44, CCDC57, MAN1A1, MUC5AC, SLC52A3, UNC5D, MFSD12, CYP3A43, ORC5, PCCA, SLC52A1, EXOSC5, CFAP300, CST5, LRRC58, CXXC5, SNAPC5, ST6GALNAC5, CCDC50, DIS3L2, CFAP70, TRIM49D1, TMEM52, MFAP2, TFAP2D, WFDC5, CFAP43, MFAP4, TTLL11, CFAP221, WASHC5, ANKRD33B, DCST2, CFAP92, GPALPP1, RNF150, ALG6, IFI35, TRIM44, ENOSF1, RFC5, C5orf52, CFAP161, TRIM49, MEGF9, CFAP206, PKP2, IGF1R, NLRC5, AHNAK2, LRRC55, CEP85L, YES1, MACROD2, MACROH2A1, HDAC5, UNC5A, DYNC2H1, GFAP, UNC5CL, ZGLP1, SLCO1B3, ZDHHC5, H2BC5, ELF1, POC5, FGD4, TMC5, SLC5A11, PSMC5, GPC5, H4C5, DNAJC5B, SCGB1A1, TRPC5, XRCC5, RAB14, CFAP46, SLC5A12, SLC5A6, SLC50A1, SLC5A10, MC5R, SLC5A2, UGT3A1, ZNF229, TRAF1, C5orf47

Column: 41467_2025_67656_MOESM3_ESM.xlsx-SD29-Protein_list
Genes (50): ADGRE2, MSMB, DKK4, CD207, ICAM5, CD1C, PCDH17, CEACAM5, TSPAN1, PRL, MMP12, MERTK, ACVRL1, TNR, KLK13, IL7R, LAMP3, KIT, HEPH, PIGR, PDCD1, ALDH3A1, CA4, NCAM1, SCGB3A1, IL12B, PZP, DPP6, ACRV1, ISLR2, CST5, TINAGL1, IGFBP4, SCGB3A2, SLITRK1, SELPLG, CELSR2, CLEC10A, CSPG4, BPIFB1, MIA, SCGB1A1, PDGFRA, EDIL3, ALPP, TNFSF12, CXCL17, CD101, OPTC, TFF2
